Source: Rummagene, which extracts columns of genes from supplementary tables. Genes are given as human symbols even where the study used another organism, and not in the table's order.

Genes (10): GDF5, GDF6, BMP6, BMP10, BMP2, BMP5, GDF2, GDF7, BMP4, BMP7
Column: NIHMS1799293-supplement-2.xlsx-Sheet1-Unnamed_0
Caption: ligand in each cell line in the pairwise screen (i.e. the “rim” concentrations). [See `**Table S1.xlsx**]  Table S1: Recombinant BMP ligands and concentrations

Paper: PMC9127470
